Paper: PMC5954123
Source: Rummagene, which extracts columns of genes from supplementary tables. Genes are given as human symbols even where the study used another organism, and not in the table's order.

Column: fmicb-09-00924.nxml--Strain
Caption: Table **2**  Fungal pathogens used in this studyF1F2F3F4F5F6F7F8F9
Genes (7): ATP5PF, F2, F3, F5, F7, F8, F9
